Gene lists read by software from the paper's tables and supplementary files (Rummagene). Names were converted to human gene symbols, whatever the organism studied; row order is not kept.

Genes (191): ABCA1, AFF1, AICDA, AKAP12, AMIGO2, ANXA2, APOBEC3B, APOBEC3G, ARMCX5, ATXN1, BANK1, BCL2, BCL2A1, BEST3, BIK, BIRC3, CABLES1, CADM1, CALHM6, CCN2, CCND3, CCR7, CD24, CD44, CD58, CDKN2A, CELF2, CERS6, CHI3L2, CHPT1, CHST15, CLEC2B, CNR1, COBL, CPNE2, CPNE5, CSGALNACT1, CTXN3, CXCR5, DBN1, DEPTOR, DPYD, DTX3L, DUSP6, EIF1AY, ELL3, EML6, ENTPD1, EPCAM, ERAP1, ETV5, F13A1, FAM241A, FCMR, FEZ1, FHL1, FOXC1, FOXG1, GATM, GBP1, GLDC, GLUL, GSDME, GTSF1, GUCA1A, GZMA, H2BC12, H2BC12L, HEG1, HLA-DQB1, HLA-E, HOMER1, HOPX, HPGD, HTR2B, ID2, IL17RB, IRF2, ITGAL, ITPRIPL2, JCHAIN, KCTD12, KCTD3, KDSR, KLHL14, KLRC4, KYNU, LAMC1, LCK, LCP2, LEF1, LGALS3, LGALS8, LMO2, LMO4, LRP11, MAB21L1, MAML3, MAN1A1, MAP3K13, MDFIC, ME1, MEST, MGST1, MID1IP1, MTAP, MYADM, MYO6, MYOCD, N4BP2L1, NETO2, NIBAN3, NLGN4X, NLRP11, NLRP2, NMI, NOL4, NRIP1, OAT, P2RY10, P2RY14, P4HA2, PAG1, PALLD, PAM, PARP15, PARP9, PCDH9, PDGFD, PDZRN3, PDZRN4, PFN2, PIP5K1B, PKHD1L1, PLBD1, PLXNC1, PRNP, PRSS21, PSMA8, PTPN6, RAG2, RAVER2, RB1, RCSD1, RFLNB, RGCC, RIMS3, RIPOR2, RPL22L1, RPS4Y1, S100A10, SAMSN1, SCARB2, SCRN1, SEPTIN8, SGK1, SH3RF1, SLC12A8, SLC2A3, SLC2A5, SLFN11, SP140, SPINK2, SPINT2, SPRED1, SRGN, SRSF6, STS, SUB1, SYNE3, TCF7L2, TEAD4, TESC, TFPI2, TIMP2, TMEM71, TNFRSF17, TRAF3IP3, TRIB2, TSPAN13, TUBB2A, UBASH3B, UNC13C, VAV2, VIM, VPREB3, XBP1, YBX3, ZIK1, ZNF711, ZNF804A
Column: 12885_2015_1237_MOESM2_ESM.docx-2-Gene_Symbol

Genes (82): AICDA, AKAP12, APOBEC3B, APOBEC3G, ARMCX5, ATP1B1, BACH2, BCL2, BCL2A1, CABLES1, CALHM6, CCR7, CD24, CD58, CDKN2A, CELF2, CHPT1, CNR1, CPNE2, CSGALNACT1, CXCR5, DDX3Y, DPYD, DST, DUSP6, EML6, FAM241A, GATM, GBP1, GLDC, GLUL, GPM6A, GZMA, HDGFL3, HLA-DQB1, HNRNPLL, HOPX, HPGD, ID2, ITPRIPL2, KCTD3, LCP2, LGALS8, LMO2, LY75, MAML3, MAP3K13, MYADM, NIBAN1, NLGN4X, NLRP11, NLRP2, NRN1, OAT, PAG1, PAM, PCDH9, PDGFD, PDZRN4, PFN2, PLXNC1, PRKAR2B, PRNP, RCSD1, RGCC, RGS13, RIMS3, RPS4Y1, S100A10, SAMSN1, SGK1, SLFN11, SOX11, SPINK2, SYNE3, TIMP2, TSPAN13, TUBB2A, UBASH3B, UNC13C, VIM, YBX3
Column: 12885_2015_1237_MOESM2_ESM.docx-3-Gene_Symbol

Genes (228): ABCA1, ABI3BP, ADAMDEC1, AIF1, ALDH2, ANKRD22, ANXA4, APOBEC3G, APOC1, APOL6, APP, ARL6IP5, ARRB1, ASAH1, B2M, BHLHE41, BMP2K, C16orf54, C1QB, C1S, CALD1, CALHM6, CAP1, CCL2, CCL5, CCL8, CCR1, CD163, CD24, CD3D, CD3E, CD44, CD58, CD63, CEBPB, CEBPD, CHI3L1, CLEC2B, CLEC7A, COL1A1, COL1A2, COL3A1, COL5A1, COL5A2, COL6A3, CP, CPM, CREBL2, CREG1, CSF2RB, CSTB, CTSB, CTSC, CTSH, CTSL, CTSS, CXCL10, CXCL13, CXCL16, CXCL9, CYBB, CYP1B1, DAB2, DCN, DDX60L, DMXL2, DSE, DUSP1, DUSP4, EFEMP1, ENPP2, EPSTI1, EVI2B, FAS, FBXO6, FCER1G, FGL2, FN1, FTH1, FTL, FYB1, FYN, GAS7, GBP1, GBP2, GBP3, GBP4, GBP5, GCH1, GIMAP1, GIMAP2, GIMAP4, GIMAP7, GIMAP8, GK, GLUL, GNS, GPNMB, GPR137B, GPRIN3, GPX3, GZMA, GZMB, GZMK, HIF1A, HLA-DPA1, HLA-DRA, HNMT, HTRA4, ICAM1, IFITM1, IGFBP7, IGSF6, IL12RB1, IL13RA1, IL2RB, IL6ST, IL7R, ITGAM, ITGAV, ITGB2, ITGB5, ITM2A, ITM2B, ITPRIPL2, KCNJ2, KCTD12, LAIR1, LAMB1, LAMP2, LAP3, LAT, LCP1, LCP2, LILRB2, LIMS1, LUM, LYST, LYZ, MAF, MAFF, MGAT4A, MICAL2, MT1H, MT1X, MT2A, MXRA5, NABP1, NCF2, NIBAN1, NIBAN3, NNMT, NOTCH2, NPL, PALLD, PDGFRA, PLA2G7, PLEK, PLSCR1, PLXDC2, POSTN, PPT1, PRF1, PTGDS, RAB13, RAB27A, RAB31, RAPH1, RASSF4, RBMS1, RBPMS, RESF1, RFC5, RGL1, RGS1, RIN2, RNF19B, RNF213, RTN1, RTN4, RUBCNL, S100A8, SAMHD1, SAMSN1, SAT1, SCARB2, SCPEP1, SERPINA1, SERPINB9, SGK1, SIRPG, SLAMF7, SLAMF8, SLC1A3, SLC2A3, SLC39A8, SLFN5, SNX10, SOCS3, SRGN, STAT1, STAT3, STOM, SULF1, TCL1A, TFEC, TIMP2, TMSB10, TNFAIP3, TNFAIP6, TNFSF10, TNFSF13B, TNS1, TNS3, TPM1, TPP1, TXN, TXNIP, UBC, UTRN, VCAM1, VCAN, VIM, VMP1, WARS1, WSB1, XAF1, ZMIZ1
Column: 12885_2015_1237_MOESM3_ESM.xls-GO_result-Gene_Symbol

Paper: PMC4396063
